Paper: PMC3692013
Source: Rummagene, which extracts columns of genes from supplementary tables. Genes are given as human symbols even where the study used another organism, and not in the table's order.

Column: v1.xml-Table_1-Symbol
Genes (16): KCNE2, COL8A1, C1QTNF5, SOSTDC1, SLC4A5, KL, RDH5, TTR, TMEM72, ACE, IGF2, FOLR1, SLC2A12, ENPP2, PON3, CLDN2
